Paper: PMC4855676
Source: Rummagene, which extracts columns of genes from supplementary tables. Genes are given as human symbols even where the study used another organism, and not in the table's order.

Column: cddis201697a.nxml--Gene
Caption: studies have determined the specific molecules regulated by different NFAT members (Figure 4 and **Table 2**)  Genes regulated by NFATCDK4CDK6c-MycCyclin A2Cyclin D1Cyclin D3p15p21A1Bcl-2BDNFDDIASc-FLIPFasLNur77TNF-αTRAILTrim17
Genes (10): TCEAL1, MYC, BDNF, CFLAR, DDIAS, CDK6, CDK4, BCL2, MRPL28, TNFSF10
